Paper: PMC8433226
Gene lists read by software from the paper's tables and supplementary files (Rummagene). Names were converted to human gene symbols, whatever the organism studied; row order is not kept.

Column: 41598_2021_97383_MOESM2_ESM.docx-0-Gene_name
Caption: glyceraldehyde-3-phosphate dehydrogenase (GAPDH) as the internal reference gene. Quantitative analysis was performed using the **2**  Supplementary Information 2
Genes (7): CXCL1 GAPDH IL10 IL1RN IL6 MMP9 TLR4
